Paper: PMC11046178
Gene lists read by software from the paper's tables and supplementary files (Rummagene). Names were converted to human gene symbols, whatever the organism studied; row order is not kept.

Column: etm-27-06-12538.nxml-Table_I-Gene_name
Genes (5): SMAD4, RUNX2, BGLAP, GAPDH, S100A16
